Paper: PMC7804602
Source: Rummagene, which extracts columns of genes from supplementary tables. Genes are given as human symbols even where the study used another organism, and not in the table's order.

Column: main.nxml--Function
Caption: intronic to MATK, were all rare and combined explained 0.5% of the trait variance (**Table 1**)  Significant findings for single trait genome-wide association of eGFRPRKAA2METTL8GATMCDK12MATK
Genes (5): MATK, CDK12, GATM, METTL8, PRKAA2

Column: mmc1.xlsx-extracted_known_102319-Supplemental_Table_3_Association_of_previously_reported_SNVs_in_known_eGFR_loci_from_trans-ethnic_studies
Genes (74): SLC7A6, SLC7A9, RNASEH2C, UNCX, DDX1, RHOC, WDR72, ASTN2, CEMIP, MPPED2, MRTFA, GATM, TRIB1, CUX2, RNF152, SLC15A2, FAM53B, CACNA1S, CPS1, FAP, RASGRP1, TFDP2, SALL1, XYLB, DGKH, CYP26A1, PMF1-BGLAP, SDCCAG8, NFKB1, RGS12, UBE2Q2, PIP5K1B, ARFRP1, VEGFA, NRIP1, SHH, NRG1, PRKAG2, EPB41L3, BCAS3, NFATC1, SMAD7, CIMIP6, SLC22A2, DAB2, STC1, DCAF12, SLC47A1, NFAT5, BCAS1, NFE2L2, SUFU, SLC6A13, GCKR, ANXA9, MYPN, CASP9, PIK3R1, WDR37, NAT8, DACH1, TP53INP2, TSPAN9, HOXD8, IGFBP5, TMEM60, IGF1R, GAB2, NT5C1B-RDH14, LRP2, DPEP1, ORC4, SHROOM3, ZNF436
